Paper: PMC11373469
Source: Rummagene, which extracts columns of genes from supplementary tables. Genes are given as human symbols even where the study used another organism, and not in the table's order.

Column: 13287_2024_3814_MOESM2_ESM.docx-0-Gene_Name
Genes (30): TSPAN7, STING1, RRAD, TMT1B, FAM13A, CRYAB, ATP1A1, ABAT, SPON1, VWC2, VCAM1, PLCD3, GBP2, KLF9, ITM2A, MBTPS1, A2M, RSPO3, HLA-DPA1, SOBP, CPNE5, PACSIN1, EPSTI1, GPR37, ZNF391, ITGA7, F11R, ZKSCAN7, CXCL14, KCNA5
